Paper: PMC11880738
Source: Rummagene, which extracts columns of genes from supplementary tables. Genes are given as human symbols even where the study used another organism, and not in the table's order.

Column: main.nxml-Table_2-Gene_or_gene_set
Genes (12): DLD, FDX1, PDHA1, LIAS, PPIC, DLST, CDKN2A, MTF1, PDHB, DLAT, GLS, LIPT1
